Source: Rummagene, which extracts columns of genes from supplementary tables. Genes are given as human symbols even where the study used another organism, and not in the table's order.

Genes (40): HOXA1, HOXA10, HOXA11, HOXA13, HOXA2, HOXA3, HOXA4, HOXA5, HOXA6, HOXA7, HOXA9, HOXB1, HOXB13, HOXB2, HOXB3, HOXB4, HOXB5, HOXB6, HOXB7, HOXB8, HOXB9, HOXC10, HOXC11, HOXC12, HOXC13, HOXC4, HOXC5, HOXC6, HOXC8, HOXC9, HOXD1, HOXD10, HOXD11, HOXD12, HOXD13, HOXD3, HOXD4, HOXD8, HOXD9, OCA2
Column: srep35415.nxml--Gene
Caption: some binding sites are significantly enriched in the HRC3 motifs, while others are not (**Table 4**)  Transcription Factor Binding Sites (TFBS) from the ENCODE project with peaks overlapping and non overlapping HRC3 in human genome version hg19Examples of DNA binding proteins significantly enriched in HRC3 lociEZH2RBBP5SUZ12SAP30HDAC1PHF8UBTFHMGN3E2F1KDM5BCHD1SMARCB1HDAC6SP4CTBP2CTCFExamples of TFs with no enrichment of HRC3 in binding lociFOSBATFMAFFMAFKRPC155FOXA1BDP1PRDM1FOXA2FAM48A

Genes (26): BATF, BDP1, CHD1, CTBP2, CTCF, E2F1, EZH2, FOS, FOXA1, FOXA2, HDAC1, HDAC6, HMGN3, KDM5B, MAFF, MAFK, PHF8, POLR3A, PRDM1, RBBP5, SAP30, SMARCB1, SP4, SUPT20H, SUZ12, UBTF
Column: srep35415.nxml--TFBS

Paper: PMC5064350
